Paper: PMC7503840
Gene lists read by software from the paper's tables and supplementary files (Rummagene). Names were converted to human gene symbols, whatever the organism studied; row order is not kept.

Column: ijms-21-06096.nxml--Unnamed_0
Caption: key genes involved in ovarian carcinogenesis (Figure 5 and Table 2, Table 3 and **Table 4**)  DEGs emerged in A2780 cells after 48 h co-culture with A2-derived ML-Ddx4+ cellsRNF125ZNF703SSTR2SIRT2MMP13MDKADGRE5
Genes (5): CCN2 IL11 LOX SIRT1 SNAI2

Column: ijms-21-06096.nxml--Gene_Symbol
Genes (7): ADGRE5 MDK MMP13 RNF125 SIRT2 SSTR2 ZNF703
